Source: Rummagene, which extracts columns of genes from supplementary tables. Genes are given as human symbols even where the study used another organism, and not in the table's order.

Genes (225): RBP7 CYP1B1 PHYHIPL IGFBP7 TYRP1 S100A1 GSN DCLK1 LHFPL2 NTRK2 SERPINA3 SF3B6 MDK MLIP COL6A2 RARRES1 CSTB BCAS4 C1S ZSWIM6 COL1A2 SRGAP1 TRAF3 CYGB LRRC75A COL1A1 PHLDA1 SFRP4 ACSS3 ABTB2 PLEKHA7 CLU TIMP1 DCN SEMA3E GALNTL6 MX1 PHLDA2 IFIT3 ANKRD44 FBLN1 ERBB4 SUB1 SIPA1L2 TRIM63 ATP5MC3 DPP10 IGFBP5 PDE4D IFI27 CHCHD6 CFH NOX4 GAL PLPP3 EXOC3 IFIT2 COL11A1 TAGLN IGFBP6 HSPA1B HDAC9 CHST11 NACA PFDN4 HSPA6 ISG15 MAST2 CPED1 SERPINI1 GJA1 STEAP1B RAMP1 PTTG1 SYCP2L PLIN2 ANXA1 ID3 ECPAS HPDL PTGDS ALDH1A1 ALYREF SOD3 SNX25 TEX14 CD82 BTF3 EFNA5 SMOC2 ENOX1 SAMD9 LGI3 IFIH1 MYO5A PGAP1 TUBA1C MRPL44 PARP9 ABCC11 MGP DCT SRGN USP18 CRIP1 DENND4A TXN BRIX1 RFX3 NBL1 IER5 FMN1 KYNU PTPRK CCL2 CTNND2 HILPDA PI16 NCAM2 RASSF8 MT1M FKBP5 ECRG4 CHST9 EPS8 ESRRG COX5A RGS10 KCNK2 PCDH7 MME NAV2 ST8SIA6 PEAK1 SLC71A2 SPARCL1 MPZ QPCT CHMP1B HHATL HEBP1 TGM2 DST PCSK2 STOML2 COL3A1 FYN POLR2K C1R S100A4 SNED1 PLAC9 SCIN PFN1 UNC13B OTUD7A BBS5 HIVEP2 YRDC RBP1 OAS1 GADD45A GPX3 SF3B5 PTPMT1 CD63 PCOLCE OOEP PTPRM ERO1B IFIT1 NSG1 MT1X USP32 RAMP2 SEMA4A HPGD CPQ ARHGAP28 PDGFD TMEM176B DPYD CNTN1 OGN IFI44L ARHGAP15 HERC6 CHSY3 MARK1 FHL1 PELI2 EFEMP1 AFF3 RYR3 RASAL2 PEF1 ADAM12 PTPN1 MT2A COL11A2 PLCL1 BHLHE41 CKS2 NTNG1 PRELP XAF1 APOD MFAP4 DOCK10 MET MEIS2 MMP2 IL1RAP TTR CXCL8 ADIRF IGFBP4 NIBAN1 HAS2 DLGAP1 ZFYVE16 TRIB1 KCNJ13 KRT10 PTN
Column: mmc2.xlsx-Table_S3-Unnamed_6

Genes (385): DOCK9 KLRC2 STAT1 SESN1 TIGIT SOCS3 PNPT1 STAU2 CD4 DUSP4 DDX60 CCL4L2 GPR65 KLRD1 TAF4B RORA LDLRAD4 CD55 SLC15A4 CTSL GNPTAB HERC6 MX2 CD63 CBLB IFI44 RHOQ VPS8 CRTC3 STAM USP9Y MAST4 PIK3AP1 ANK3 GIMAP7 PLSCR1 AOAH BST2 TTR ATF3 SP110 CLNK CD74 CCL3 CCDC141 C1orf21 DAPL1 IL7R ATP13A3 DSTN SAMD9 PELI1 DDX60L ISG20 IFIT2 ATM EDNRB NELL2 JAML PTPRM CARD16 CEMIP2 UBB EPSTI1 PTMA TUBA4A RBMS1 TNFRSF4 CMSS1 ANTXR2 BATF GALNT11 STAT3 CD69 DHRS3 PFKFB3 FTL CCL5 ATP8B4 MDFIC DUSP1 GRAMD1B ESYT2 NME2 NEK7 FOS EIF1 ITGA1 TMEM140 HLA-DPB1 ATP1B3 HELB CMTM6 JUNB BACH1 CTSW TANC2 HERC5 MT2A RESF1 GPR171 GZMK GBP1 PTPN13 HLA-DQB1 PLCG2 EEF1A1 IFIT3 THEM4 DTHD1 IRS2 OOEP ABCC1 ANKRD28 DTX3L MT1X IFNG CHCHD6 WDFY2 FRMD4B IL2RA XCL1 CMC1 GNAQ OAS1 IL6ST ODF2L GIGYF2 LDB2 RIN3 APOBEC3G SPDYA MT1M ABCB1 CRADD CRTAM JUN B2M TSHZ2 CXCR6 PIBF1 C21orf91 TRPM1 IFNGR1 IL4I1 RSAD2 HLA-DRB1 GADD45A METRNL GBP4 APBA2 ZBTB16 CERS6 USP37 PTTG1 PGAP1 PDGFD CD40LG YBX3 LYST PMAIP1 GRK5 CDKN1A CCL20 TYMP IER2 IL21R TCF7 MATR3 ELOVL5 CTLA4 ARHGAP25 NACA KIF21A AFG2A XCL2 CD27 PDE4D SIRT2 ADAM19 CD226 ARHGAP10 GAS7 ACTG1 HOPX RTKN2 TMSB4X CTBP2 ST6GAL1 NCAM1 YEATS2 IL12RB2 PHF14 ARHGAP35 MX1 VWA8 VPS37B KLRC3 FAAH2 C11orf96 FGFBP2 SLC4A4 SH2D1A THEMIS CRYAB ATF7IP2 PCED1B OAS3 DIPK1A TTN PARP9 ATP8A1 PHKB LEF1 NAA50 RUNX3 CARD8 NR4A3 MATK KIF5C FAU CEBPD TBC1D4 PHTF2 ERGIC1 DENND4A ACTB TRIM22 MT1E SERINC5 CERK SLC12A6 KLF2 ABHD2 CCR7 WWP1 DUSP10 KLRC1 IFI6 ZHX2 TXK ARHGAP26 LTB FCER1G HDAC9 SP140L NPM1 C12orf75 TCF20 GIMAP4 JUND PABPC1 FOXP3 SKAP2 SEMA4A INPP4B PRKX IKZF2 TYROBP TOX UBA52 CMPK2 DUSP16 SGMS1 DPP4 AP3M2 TBCK PLCB1 GPHN PTPN22 GZMH BTF3 IRF7 CORO1B RIPOR2 LINGO2 FKBP11 CEP120 LAYN PRF1 FTH1 CD8B EEF1B2 HIP1 TTC39C STAT2 PMEL OAS2 KCNQ5 SLA2 SLC4A10 TYRP1 SPATS2L AGPAT4 PARP12 CCL4 RACK1 IFI35 GZMB SLF1 RCSD1 AREG NR3C2 ADAM12 NFATC1 MYBL1 ZBTB10 LDLR HERC4 ITPRIP ETV6 IFIH1 IL2RB RUNX2 HLA-DRA ARHGEF12 TRAF1 IFI44L GGA2 QTMAN ITM2C TPT1 SAMD9L USP18 CD8A LYAR TGFBR3 KLRB1 GZMA HLA-DPA1 MAP3K4 ZC3H12D BAZ1A NAMPT DNPH1 CCR6 EMP1 KLRK1 TNFRSF18 XAF1 ISG15 SLAMF1 EIF2AK2 BACH2 ZEB2 CPEB2 VAV1 ZFP36 PLIN2 OASL MCTP2 RBL2 IFIT1 MCF2L2 ELL2 LY6E CST7 SNX9 AUTS2 GNLY TNFRSF9 CEP192 KLF3 GLUL RAPGEF6 NKG7 LYN UBE2L6 GLRX VAV3 B4GALT5 DSE PARP14 ZNRF2 TNFSF10 SESN3 CTSC ITPKB PFDN5 TTC39B SLC39A8 CYTH3 ZNF331 ZBP1 DTNB
Column: mmc2.xlsx-Table_S4-Unnamed_6

Paper: PMC12830146
